Paper: PMC11927457
Gene lists read by software from the paper's tables and supplementary files (Rummagene). Names were converted to human gene symbols, whatever the organism studied; row order is not kept.

Column: jitc-13-3-s001.pdf-0-ANTIBODY
Genes (8): CD4 FAS TIGIT CD19 CD8A CD69 TBX21 HAVCR2
